Paper: PMC9536837 (part 5 of 6)
Source: Rummagene, which extracts columns of genes from supplementary tables. Genes are given as human symbols even where the study used another organism, and not in the table's order.

Column: elife-74263-supp7.xlsx-Accessibility_gain_padj_0_05-Gene_Name
Genes (1070): RNF152, VCX3A, SLC17A8, DLK1, KLF5, NTRK2, SGMS1, COL22A1, DENND1B, SEPTIN9, DCLK2, LHX4, SMAD2, GRAP2, SDK2, DACH1, SLC44A1, TENM2, RAB30, DPPA5, TMEM72, DACT1, GLCCI1, FOXK1, GALNT17, BRINP3, PREP, MYO3B, C1orf94, TAFA2, CFAP47, ATP11C, GRIK3, ADRB2, RPLP1, DNAH5, SLC38A11, BRINP1, CYP26A1, DPP10, TMC7, HPS4, ID1, DEFA5, CRX, ACOT13, RPS29, TMC1, DHX32, TAGLN3, LY75-CD302, CDH4, ACER2, NPHS2, CCNA1, CSMD2, VSTM2L, SNRPB, COL15A1, BZW1, EDN1, CACNA1E, ARHGAP21, ERBB2, SSH1, HS6ST2, CCNG1, OLIG3, PRLR, GSX1, MVB12B, HAPLN1, FGF13, ZNRF4, BEND3, ZNF385B, CCDC125, GRIN2A, NCKAP1L, RHBDL3, RARB, DLX6, DNAH9, RPH3A, CCZ1B, PARP11, PRF1, PLPP3, PHLDA1, VPREB1, CDK5RAP2, PHIP, GRIN2B, FAM107B, TSN, SMIM3, CSF1, CSF2RA, SMLR1, CLEC3A, PANX1, C1QL2, BAIAP2L2, POT1, GABRG2, HERC1, NF1, CNTD1, IQCK, HTR6, GLI3, CAPN2, SERTM1, KRR1, DUSP10, UNC80, TBCB, CYP1B1, RNF133, SLC39A11, SMIM12, ADAMTS12, ATG4C, WDR64, IRX5, CTIF, TTC6, MCHR2, B3GAT2, CFAP418, MED15, VCAN, ZNF462, LUZP2, ASAP2, C5orf63, EPHA3, DOCK8, SLC22A6, GPR19, CCDC57, INSC, NUDT12, DOCK10, MEX3C, CCDC63, NRXN1, MT4, TLE3, TFPI2, STC1, TNN, GLI2, DGKB, RNLS, ASCC3, SEPHS1, MTHFD1L, CA6, MITF, HPD, SLC24A2, HS3ST2, GINS1, UBE2G2, MLC1, KDM4B, SAMD5, RAB3GAP2, CCDC97, MYO1E, CACNA2D3, POM121L12, CTNNB1, TMEM114, SMIM23, KCNH5, ALPL, GREM2, AFF2, GORAB, FIGNL2, TMOD1, ARFGAP3, CASZ1, MMUT, ERRFI1, SCIMP, LRFN5, SPACA3, CCSER1, ROR1, MCM8, SLIT2, GOLM2, CDH18, ADGRG2, TC2N, SOCS2, ARX, STK32B, KLHL29, LRIG3, UBIAD1, BLCAP, MARCHF11, MTA3, ABCA1, CAPN13, DTX2, NHSL2, GLYR1, ZNF687, HUNK, ITPR3, SLITRK6, SYT10, CHRNA7, MBNL3, CRHR2, NANOS1, PPP1R12B, TESPA1, PRKD1, LRRN3, CACHD1, OR13G1, JPH1, SMPD3, TFAP2B, PRDM14, WDR72, CLVS2, C2orf92, ATP2C1, BANK1, TPRG1L, PHACTR3, MMP16, GPR139, NRG3, P3H2, MSANTD1, FOXD1, CSRP2, FAT3, GZMK, MRPS6, EBF1, ARID1B, FZD8, TMEM220, TMEM181, SPANXN1, SALL1, RFX8, EPHA7, TMEM132E, ZFC3H1, LHFPL1, PPP2R2B, TARS1, HYDIN, PTPRZ1, KLHDC7A, ARHGAP22, PARK7, PXDNL, MPZL1, ZNF423, IMPG2, LGI2, SLC6A5, CDC6, PLEKHG1, NOSTRIN, TTC9B, MRAP, TMEM135, PMFBP1, SDS, IFT80, GFOD1, ZCCHC7, PMAIP1, NCOA5, OLIG1, OSBPL6, BMPER, DSG1, KCNJ11, IMMP2L, ETDC, NIBAN2, EN2, CABLES1, RS1, FGF20, GSG1, CDH11, DRD3, PSMB1, MOCOS, CEP162, LAMB1, ENGASE, ERLN, SMC3, PCDH8, NDUFAF5, ANP32D, IL16, FAHD1, DNMT3B, TTC34, IQCJ, GATB, KIF21A, GNA14, SHISA9, PRMT2IP, CCN3, SH3RF1, RIPOR3, KCNJ10, GRID1, WWOX, PAK3, CDC7, MAP1LC3A, CLNK, RNF187, PACRG, TMEM200A, FGFR2, NCKAP5, FSCB, GPR31, USP25, XPA, BICRA, HSBP1, LGSN, VRK2, EZH1, CRYZL1, NAV2, CSNK1E, NRXN3, HSPA4, RFX4, SNX24, ATP13A2, VWC2L, PTPN13, APOO, ME3, NIPA2, SLC46A1, PCLO, SHANK2, RSU1, B4GALNT2, FOXN3, STX18, NEDD1, PDE3A, CHRNA1, SMIM31, MTUS2, ATP5PO, TIAM2, PIP4K2A, TRPM3, UBE2E1, TMEM17, PREX2, P2RY1, EFCAB12, GARRE1, TTPA, CADM2, HOXB1, TBC1D14, COA7, ASPHD2, RIPPLY3, DLG2, IL34, TMEM252, GPD2, VWC2, CTNND2, ETV6, COL4A1, MOBP, NRIP1, COL28A1, DIO2, EMD, NRP2, NPTX2, ARFGEF1, LARGE1, PAK4, TCP10L, EVX2, CA4, MDFI, FNDC3B, TMEM64, POU4F3, PDZD4, TGM3, AIG1, DYNLRB2, SOX3, GLIPR2, ARHGEF28, DYNAP, PPP1R16B, ADCYAP1, APBA2, ANO5, MED30, CACNA2D1, HHAT, OAT, TFAP2C, ITPR2, SEM1, CMC1, CNTNAP5, RIN3, A4GALT, ITGA4, SLC9A8, RRM2B, CLRN2, EPHA1, MAGED1, CCDC39, KIAA0513, GRHL2, SGCG, UQCR10, SH3PXD2A, CABP7, LRMDA, SFSWAP, SLC2A14, ENOSF1, HNRNPDL, UPRT, JARID2, NSUN3, ADAM23, ARHGEF38, PAWR, ZNF521, FBRS, CPQ, SLITRK1, ZNF483, MPHOSPH6, CCDC148, ANGPT1, ARHGAP28, KBTBD3, EXOC5, SPRY1, HMCN2, KLHL14, TRIP10, FAM174B, C1orf87, DESI2, ADGRL2, RAD23B, DMXL1, SORD, NEUROG1, ZBED11, FOXP1, ECE1, PRRC2B, TMEM170B, NEK10, TECRL, BFSP2, AUTS2, SLC13A3, GRIP1, CYB561D2, GRTP1, CNMD, SWAP70, TET2, SCN1A, ARPP21, ITIH5, CDS1, WSCD1, FAM133A, ZDBF2, AQP9, PARD3B, MLN, PTN, CACNA1S, FA2H, CBLN1, CIMIP2C, CCDC34, OPRD1, G2E3, FAM47E-STBD1, MYH11, MSR1, FBXO48, ABHD10, USP28, ADAMTS9, KCND2, PPBP, ZBTB20, PRDX4, ARHGAP6, PSG3, ARPC5L, LHFPL7, PRR5L, ACTR3B, LSAMP, AKAP9, MBL2, GHRH, SYTL3, SLC8A3, IQUB, IMPG1, DENND1A, XKR9, SFMBT2, DCTN6, TMX3, COLEC10, LZTS1, CRIM1, EDN3, ARL6, CD109, CCM2L, RIMBP2, NUP214, RNASET2, RAB3C, CAPN9, DEGS1, SPRYD4, ZNF609, MSI2, TRABD2B, RALY, MAP1B, MORC3, DYNC1H1, ESRRB, LRGUK, EEF2KMT, PRUNE2, ZNF697, LEPR, FZD7, OSBPL3, CADPS, MRPS30, EXOC7, ETNK2, SMIM10L2A, NOS1, SPANXN4, IZUMO3, CYP2B6, PSME3IP1, ASNS, PABIR1, SCAND1, HADH, OGDH, WNT7A, MNDA, ARHGEF18, MYO18B, KCNN2, BNIP2, PIK3R3, ALDH2, PPP1R14D, IL1R1, PHYKPL, MGAT5, DHRS3, GPR21, ADAMTS18, ACSL3, STARD9, SEMA3A, FGD3, MAP3K4, EFCAB11, EML1, SLC29A3, PCBP1, NMNAT2, MARCKS, TSLIG1, HINT1, UBE3A, PHF21A, COL18A1, MYO16, EDIL3, CACNB4, PLEKHA5, MAB21L2, TMEM171, SELL, ADAMTS16, LIPI, CRYBA2, HNRNPM, RASSF10, PDK1, PABPC3, GCFC2, PFDN4, MRPS28, PDP1, PCDH7, FAM180A, TPP2, ATP5F1E, AKNA, ZNF717, EPHB3, POMC, OPCML, DNAAF6, FEZF1, DOCK5, HTR7, CDH8, FAT1, SLC38A3, FGF1, FAM204A, TLL2, WDR27, SLC17A6, PLXNC1, TBX3, FREM3, GAPVD1, CKS2, GRIK5, COL23A1, GPAT3, PPP2R5A, EIF4EBP1, GPR37, COL13A1, GAST, CSMD1, PLPPR1, SPATA16, MYT1L, CFAP92, LMX1A, SOX5, AKR1C1, SCG2, GADD45A, MATCAP2, UGGT2, RAB11FIP3, FOLH1, RAMP1, SYNE2, RBBP6, RGMB, STEAP3, KCNH2, PHTF1, TMC5, C18orf54, CES5A, AGK, KLF13, KLHL1, UGT2A3, NPAS3, CLPB, TMEM263, IFNA2, MFHAS1, VWDE, ZWINT, CNGA3, MAPRE3, EFNA5, FRMD3, TMEM273, PKD1L1, SLC22A2, PCCA, SYNJ2, MCCC1, MICAL2, FABP6, CFAP20DC, MYO5C, ATP10B, TSKU, ABCC1, PLCXD3, BARX2, EPYC, SLFN11, INHBA, ALDH8A1, CCBE1, DAP, ZFPM2, NMBR, TLE4, MDFIC2, CPXCR1, HNF1B, GPAM, OR10D3, MKI67, AFF3, LAYN, ARHGEF4, ADNP, LIX1, SYNPR, RAP1GAP2, XYLT1, RGMA, ENTREP1, VPS37B, GC, UGT1A6, TSPAN8, SNAP91, HTR2A, KCNA4, USP37, FGF3, C9orf85, ABTB2, CRACR2A, PRDM2, LGALS8, CENPT, HHIP, GADL1, DCD, FZD1, LHFPL6, NPBWR1, DAOA, TMPRSS2, PSEN1, HABP2, SLC1A7, CDK6, RNF181, CDC42BPA, ALKAL1, KCNK3, MEF2B, MTERF4, NOBOX, RAP1GAP, HK3, ZNF277, PIK3R5, TANGO6, HIP1R, ABCA4, PPP2R2A, THADA, MIS18BP1, SKIC8, ROR2, RASGEF1B, TAS2R7, GRAMD2B, MAF, NRAP, C6orf89, PHACTR2, PHACTR1, NIBAN1, ATG16L1, PTBP2, LDLRAD2, FRMD6, BTG2, ACTL7B, THOC1, GOLGA6L2, KCTD10, FSD1L, CLEC2L, ARSG, RHOG, PAFAH2, LBP, RPA4, SLC7A11, CXCL17, TMCC1, MGARP, MICAL3, GABRG1, SERBP1, INO80D, SLC35F3, PEPD, LPCAT2, PDIA5, USH2A, IDS, ERCC4, TSHZ3, MAP3K7, NEGR1, AKAP8L, PTPN21, TMEM38B, S1PR2, PPP2R1B, SCNN1G, MEGF9, TAF4B, MID1, RAB15, ACO2, COBL, DDX3X, ANGPTL2, CRYL1, FOXB2, STON1-GTF2A1L, PRAG1, DCC, PRRG1, SPATA13, CCDC184, KPNA1, EBF2, CHST15, SVIL, TAFA5, GLRX3, MED13L, PKDCC, AGPAT4, CFAP69, SUMF1, TTC1, PPEF2, NRG1, GLRA1, GPATCH2L, GRK5, TOX, TIMM44, AMOT, SORCS1, PRR20B, PRL, CDH20, PAPSS1, PLXNA2, CALHM2, BCL2L14, SESN3, GRIP2, ALPK3, IL18R1, NFKB2, ELAVL4, CREB5, SCNN1B, SMYD2, DUSP4, LONRF3, PGCKA1, TMED10, RELN, SLC8A1, ALCAM, NPIPA7, ADGRL4, PRRC2C, ANKRD66, ACSS1, SNX9, FAM135B, AKT1, APOBEC4, BCKDHB, SHOX, C11orf87, TPH2, ICE1, PRND, TBL1X, CEP68, HSPB3, ARL14EP, PPP1R3A, FLNB, ESR1, IL1RAPL1, ZNF407, MAPKAPK2, JAK1, LSR, CD36, DPYSL2, TNRC6B, TMEM47, OGFRL1, THSD7B, SYNDIG1, RBFOX1, F2RL1, DST, CDS2, YTHDC2, FRMD4A, NID2, CHAC2, GOT2, MTURN, ABHD12, PLD5, NID1, SOX6, TRPS1, OPALIN, XPNPEP1, L1TD1, CD200, TPD52L1, IFNAR2, GBA3, NRIP2, UGP2, DGKI, PGR, CELSR1, RORA, RTN4IP1, EPHB1, DAAM1, HSPB1, TMEM131L, OTOL1, GNPDA2, IL22RA2, TMEM39B, NOX5, PREX1, UNC93A, ZSCAN20, C1QTNF3, EFR3B, AGPAT3, KCNE4, FAM9C, TBC1D2B, UXS1, APP, SMIM43, PTPRS, ST18, PTGR3, RTL3, CHRM5, CSTF2T, CDKAL1, LRRC4C, PPM1B, GRIA3, ARL4A, IFT38, AR, OCA2, RHPN2, MAD1L1, AKAP1, TMPRSS5, OLFM2, KHDRBS2, EPDR1, TUT7, FHDC1, SH3KBP1, MKRN1, GYG2, DGKH, GPR26, SLC30A10, NXT1, GYPC, ZNF281, SPECC1, ANK3, RPL38, KCTD16, JUP, BORCS5, MAGEB16, FERD3L, MAPKAP1, SLC6A15, CDK14, CNKSR2, PNMA8A, CAMTA1, CPM, BTBD3, C1QTNF7, USP7, MST1R, ADAMTSL3, MTX2, POFUT3, UGT2B10, KLF4, MSN, TPD52, NFIB, PHLPP1, FAM124A, COL21A1, SHISA6, KATNIP, HPS1, CUX2, ARHGAP12, PRKCE, FBXL14, PDSS1, RXFP2, TERF1, FHIT, RBM26, CSF3R, WSCD2, MC4R, KLHL4, SEMA6D

Column: elife-74263-supp7.xlsx-ATAC-RNA_seq_integration-DOWN
Genes (111): FOXC1, PPP1R14C, PKNOX2, FAT2, RBFOX1, CITED1, DIO3, WNT8A, MEIS2, SLC8A1, PRIMA1, ABCG2, NAT2, TENM1, TMPRSS11E, RHBDF1, AFAP1L2, ST8SIA3, PSTPIP1, CREB5, ADAMTS15, CACNA1E, GFOD1, CHST2, LEF1, ITPR1, COLEC12, COLGALT2, FBLN7, PHLDA1, VSTM2L, TGFBI, GMPR, HOXD3, KCNJ3, COX7B, GSTM3, SLCO2A1, RND3, MLLT3, LDLRAD4, TBX6, CACNA1I, CDH11, HOXB7, HAS2, STARD8, CACHD1, PLEKHG3, KCNJ5, CXCR4, RASSF5, ADAMTS17, CCDC141, RSPO3, APLNR, PCDH19, FGF8, FGF17, TGFA, RUNX3, TCERG1L, MSGN1, HAPLN1, ST8SIA6, FGF3, IFFO2, CCN4, EPHA4, ENTREP1, CCL26, GRIN2A, HOXB1, MSX1, DLC1, HOXA2, WNT3A, SCARA5, SNAI1, EOGT, PLP1, SHB, RBM20, PCDH10, CRHR1, ST6GAL2, WNT5A, CABLES1, RASL11B, SLC8A3, HHIPL2, SMPD3, SERPINE2, KIF26B, VWA2, SPON1, SCD5, ABLIM1, ABCG1, UNC5C, MME, MYOF, PRR5L, NID2, EVX1, PLXNA2, EDAR, HES7, SLIT1, SERPINA5, GALNT10

Column: elife-74263-supp7.xlsx-ATAC-RNA_seq_integration-Unnamed_1
Genes (70): FGF9, JPH2, DLL3, FAM163A, HOXB2, DLL1, HOXC5, COL5A2, DISP2, ADCY7, PDGFRA, ALDH1A2, GNG4, FOSL2, MEST, DDR2, TMEM132C, TNFRSF1B, FOXF1, ARL10, PI4K2B, MYZAP, CDH24, AJUBA, TXNRD2, CREB3L2, AP3B2, HOXA3, HOXD1, SLIT3, SUSD5, ZNF703, CFAP74, HVCN1, TBXT, TTLL11, SLITRK5, KRT74, ADORA1, HOXB5, ENC1, AHNAK, SSTR2, ITGB8, TNS2, SPTLC3, TAGLN, PER1, ALOXE3, NOTCH1, PDYN, ARL4D, CEACAM21, PENK, KCNQ5, ITM2A, DGKG, URAD, HEYL, CST2, HES4, ST6GALNAC2, TMEM151B, SYTL4, GLTP, PRSS23, SORCS2, UQCR11, B3GLCT, ELOVL2

Column: elife-74263-supp7.xlsx-ATAC-RNA_seq_integration-UP
Genes (30): APCDD1L, DGKI, CALN1, EGLN3, SLC22A23, SPOCK2, FGFR2, ADAMTS16, AURKC, EPHA1, PREX2, TOX, SHISA3, PAK3, EOMES, IL34, LRRC4C, COL23A1, PPP1R16B, FOXB2, FOXP1, TLE1, KLHL4, TMEM132B, FEZF1, PKDCC, PBX3, PPP2R2B, DMXL1, ATXN7L1

Column: elife-74263-supp7.xlsx-ATAC-RNA_seq_integration-Unnamed_8
Genes (44): RBM47, RFLNA, NODAL, GSC, IRF2BPL, RGS6, TLE2, LAMP5, IL6R, CER1, ALDH1A3, SOX21, LEFTY2, APCDD1, HMX2, MVP, SRRM3, BCL2L2-PABPN1, LRAT, GATA6, TFF3, CRYM, LHX1, ATP1A2, OTX2, FOXP4, EPCAM, ZIC2, PLEKHA7, WNT3, USP44, PLXDC2, PITX2, F13A1, EFCC1, PCDH1, SOX2, FBP1, TPST2, DOK5, ZFHX2, GRM4, NECAB1, MAN1C1

Column: elife-74263-supp4.xlsx-enrichedGO_tsv-gene_name
Caption: of established developmental regulators of A-P regionalisation (Benjamini–Hochberg padj <0.05; Figure 8—figure supplement 1C, **Supplementary file 4**)  List of GO terms and corresponding gene lists associated with TBXT binding sites in hPSC-derived NMPs
Genes (1328): AGTRAP, TPRA1, ZWILCH, ROBO1, DPCD, HJURP, ESCO1, RAB7A, TNFRSF11B, CTDSP1, VRK3, PDCD2L, PANK2, NAA15, TBP, PMAIP1, EVX1, ZNF585A, HDGF, CNOT6, EFCAB7, GRHL3, MTERF2, CHST2, HYAL1, CILK1, PREP, STAT3, PAX2, RPF2, CDC42SE1, H2BC26, CPEB2, GRN, CLASP1, SFMBT2, ARPC4, CDCA5, UTP3, POLE, RAB2B, PXDNL, FKBP2, THRAP3, SYNGAP1, USPL1, PSMB3, BCL11B, WDR43, MRPS31, LHX9, SFRP2, WEE1, RPS18, PHB2, NEMP1, YBX2, HMGA2, EIF2AK3, FN1, KLF6, IGF2BP3, BRSK1, NOL7, CEP295, STEEP1, BUD13, MTERF1, PRELP, TSC1, PPP6R3, KCNA1, GAD1, KRT19, FYN, POMT1, CAND1, TARS1, SLIT2, ARHGEF10, PPP3CB, MIPEP, PDIA4, E2F7, CHST15, SPATA33, ENPP3, SLC25A12, CSNK1A1, HR, NOL3, UFD1, IRGQ, CNTLN, CRADD, DDX50, PTPN22, SLC35D1, HOXB5, RBBP5, TLE6, CITED2, RIPPLY2, H4C4, TUBGCP3, PRKCI, E2F5, DNAJC24, CHD9, GAS1, RETSAT, TUG1, PHF1, PCF11, CDK11A, EPN1, PURA, TTC21B, H2AC8, KIFC3, CBX5, DDX18, ELAVL3, TENM4, MYF5, ARL5B, MED25, HMX3, KMT2A, CC2D1A, PFN2, NAA38, HUS1, EXOSC2, GFRA3, HES3, COL13A1, UACA, BCL6B, H2AC6, CNOT1, MYCN, COL4A6, SLX9, SERPINE2, ZC3H6, IFT38, PRR14, RPL12, SCAPER, IER3, LIN28A, DYNC1I2, FZD10, NCBP1, RMND1, SLITRK5, FZD2, SPAG6, HSPA14, GBA1, BAK1, FDXR, PIKFYVE, FGF4, H2AC20, APLNR, AURKA, DNAH2, ANAPC2, HADHA, CALM2, PCIF1, PHF13, MST1, FAR1, USP31, CLMP, ZNF462, HOXC4, MPG, RAD52, HCFC1R1, HOXA1, OPA1, PCSK1, NR1D1, PTMS, CEND1, EPAS1, TANC1, WWC2, RFC1, QRICH1, MAP3K8, PHOX2B, ATP13A1, TNFRSF12A, KATNB1, ABITRAM, GMCL1, GPRC5A, H4C3, HAUS4, STARD9, FUBP1, TNRC18, TEAD4, KHDC4, FGF10, TCF12, MFAP3, RFXANK, PSMD1, SCD, TBC1D2, TCF7, NFKBIL1, ROR1, SRARP, CCAR1, ESF1, FAF1, LCORL, XPO6, MEPCE, ZNF335, FNDC8, GNG3, TASOR2, CDK11B, KMT2E, TBL3, NOD1, POC1A, HINT3, SPRY2, CDH20, TAOK2, CDC42EP4, HMGN2, NEK7, ATXN2L, RARA, SERINC5, INHBE, JRKL, CREB3, UBR2, EFNA1, POU2F1, VWA8, JAG2, ZC3H10, PTPN6, PTGES3, RPRD1B, TMEM79, CDK5RAP1, TTC14, REV3L, LPAR1, FOXF1, PIM1, GPX3, ATG16L1, PAFAH1B2, MTRF1L, AXIN2, AKAP12, HIBADH, AVPI1, CCN2, ZFP36L2, ANP32A, STRA6, ZNF503, RAB6A, SNX1, SLC7A6OS, MEX3A, MYO6, NCAPH2, NCOA1, PCLAF, ANKRD17, GAS2L1, DENND4A, C19orf47, RANGAP1, CYP2R1, MESP1, VIRMA, PTK7, SIX5, SHC1, NUCKS1, ZNF649, ZNF691, PRPF6, JUN, ZBTB20, NABP1, SPIN4, REL, ZNF367, GFRA1, FGF9, PDGFRA, FBXL17, MDK, NKX6-1, USP3, SALL4, MED19, ANGPTL2, ZNF281, KRT72, CEP20, EFNB3, B4GALT5, CCAR2, HASPIN, TLE1, CLPX, POM121C, KLHL4, ZNF703, NUP85, IGSF9, TOR1A, AK9, CENPU, MRPL46, LZTS3, ILF3, RSKR, SPTBN1, PUM3, TFDP2, GTF2I, AAAS, IL24, MRPL52, ATR, GPKOW, MRPL28, OTUD7B, AKAP8L, HOXD3, ZKSCAN2, TMEM14B, PCSK5, CELF3, ADAR, ALDOA, JUND, UBAP2, SKP2, JARID2, MED28, HMGB1, DEFA5, RPS20, ATP2B1, BBS12, ATPSCKMT, TMEM135, HNRNPH2, CCNB1, ERP44, HIPK2, CLN6, PRAC1, H2AC17, HOPX, CCNF, TSNAX, NSUN5, MOB1B, VCPIP1, DIAPH1, GATC, ARFGEF2, FEZF1, RABGEF1, LPXN, IARS1, SH2B3, CCND2, ZFPL1, FGF17, TIMM10, ISG15, MAML1, ZBTB4, HES1, PJA2, IGF2BP1, SPTAN1, HAS3, CPNE2, GNL1, WDR37, SPRED1, EEF1B2, ATAD3B, SEPTIN11, TMTC3, CIB2, LAMTOR1, HOXB2, YTHDF2, MRPL57, SEMA6A, AJAP1, ENOPH1, CIMAP1C, FOXB1, TNFRSF19, ARHGAP24, MASTL, BHLHE40, TCEANC2, FBXO11, PNRC2, INO80B, ASXL3, HMCES, FAM162A, BAG4, CTDP1, NELL1, PRXL2C, MSI2, NAB2, NAA16, FZD8, CNTD1, CRAMP1, IRF4, PDE12, SYN1, CCNE2, RPP25, OLA1, NTAQ1, MCM5, DDX54, FLRT3, COL5A1, NXT1, KPNB1, H2BC9, FUCA1, SNRPA, SH3PXD2B, PHB1, HOXB4, PPIL4, HMBOX1, ORC1, DARS2, CCDC146, C1orf174, LYSMD1, YTHDC1, GATA3, GPR55, DMTN, RTL8B, BEND3, UFSP2, ATP2A1, CTIF, PDE3A, PLXNB1, ARPC2, KRT18, CDC16, RASL11B, ZNF385A, ZFP36L1, NKX1-2, TCERG1L, MIXL1, DZIP3, MEX3B, POU3F2, DENND1B, KIAA0586, HERPUD1, POLE3, PDHB, HSPA9, DNAJB14, RCN1, PSMD9, GATA4, ERLEC1, ZCCHC4, USP43, HSPH1, RPA2, NDRG2, PAX3, MAT2A, KMT2D, LRPPRC, SF3B3, CTDSP2, FBXW7, OTULIN, CASP2, HES7, NUS1, HOXB1, PLEKHA5, LACTB2, YWHAG, RAB5C, TARS2, UNC5C, NLGN1, CSTF2T, BTAF1, ZNF331, TRIM47, SHPK, POU4F1, CREB3L4, ABRAXAS2, INTS9, POLI, CPEB4, BCL9, HOXA2, TAF4, ACO2, RANGRF, EGFLAM, CDC37, PLCB4, SCGB3A2, NAA50, ZFYVE26, PSMA5, WASHC2C, HELQ, CYBA, FLII, PHRF1, EIF2B1, HOXB8, CBX4, TLE2, MED12L, TXNIP, HNRNPK, NSD2, LEF1, DMTF1, FAM161A, XRCC4, NOC3L, TSLIG1, TRIM41, RPL13A, SUV39H2, MPLKIP, HOXA7, HOXA5, MAP3K7, CDK8, TRA2B, PABPN1, ARAP1, FZD1, TUBGCP6, MEIS1, PTCD3, SMG7, MDM2, PPP2R5E, NUTF2, CCDC141, TRIM62, TOX3, KHDRBS3, NCOA3, SOCS1, TIMP4, ZMPSTE24, USF1, ZC4H2, PKNOX2, HAS2, H3C7, TNFRSF18, H4C1, DSCAML1, SMG1, UBE2W, OGA, DKK1, DR1, NMNAT1, TIGD1, GSK3A, C14orf39, THYN1, CYB5B, CKS1B, INSIG2, ZNF608, FUZ, MGME1, MAP2K1, HMGN5, DRC1, ZNF460, ZC3H11A, PUSL1, MSGN1, SPIN3, DCUN1D3, TBX6, ACAD9, TNFAIP2, RBP1, TCF7L1, PDIA5, HAGH, TPRKB, KRTAP10-10, YES1, GRK4, BOD1L1, NRBF2, AXL, SOBP, AATF, DCTN5, ELF1, CDIP1, ACTR1A, ABCC4, CDCA3, MESP2, DCPH1, RNASEH1, PPP2R5A, PDCD6, UBR5, MCEE, BAX, SP5, SKAP2, GLUD1, TBXT, NDUFB5, NCAM1, ELP1, RASL10B, STAG2, USP37, ZNF827, SRRT, UBAC2, FOXN2, TRIM37, TBL1X, NKX2-8, ACTR3, CMTM8, MFGE8, GOLPH3, CERKL, COL12A1, ARRDC4, CCDC6, VDAC1, SULF1, RC3H2, ZFYVE1, CSNK2A1, UTP14A, NCKAP5L, ALKBH4, COCH, FBXO31, MATR3, CEP55, SSBP4, DCDC1, NOL11, NEFM, ARF6, ARID2, MED29, FAAH, RRP9, LRIG1, ZNF749, H2AZ1, CMSS1, TFIP11, BMP6, DCAKD, CPSF4L, THAP12, SART3, TENM3, CDK12, NCOA7, C10orf71, STK33, DDIT4, WIPF1, RCOR2, CALCOCO1, BNIP2, ID1, RTF2, FRA10AC1, UBXN2A, DYNLRB1, CREBL2, NOP14, FGF19, IQGAP2, PCBP1, METTL3, RPL36A, SFPQ, MRPL47, H2BC21, AARS2, ELF2, PRELID1, SEMA3E, SENP3, BRWD3, SMC3, PARP3, EEF2K, FRG1, PAX5, PINX1, EPHB4, ANP32B, ZNF805, HMGA1, RELA, HSPE1, PRRC2C, PPP1R12B, PHLDA2, ZFP91, KNTC1, RPS14, DLL3, PDSS1, WDFY3, RAP2B, H4C2, SHB, AJUBA, KAT6A, UBA52, RO60, MORC2, ELOC, KAT7, TUBA4A, VCAN, EPB41, NUP37, FGFR1, MET, UBE2D2, TTC3, ITGA8, SFSWAP, NT5C3A, H4C11, UBA1, STC2, RAB5A, HIP1, PRKCQ, AMOTL2, WAPL, AFF4, ELP2, RANBP2, LIPT1, EXD2, FGD6, NCBP2, SOX12, SERPINI1, CDH2, RBM39, KREMEN2, NFE2L1, WNK1, AOX1, POGLUT2, SMYD1, GOLGA4, ARHGAP12, CFAP20, RRP12, ZNF668, DUSP4, SEMA4G, ZNF683, TMEM70, ACAD8, TMEM109, CCNG2, SLC7A11, EME1, ZCCHC7, BUB3, ZNF74, IAPP, POLDIP3, DUSP23, ISLR2, ARRDC3, NEK2, PRPF40B, ZFP1, MYC, RRM1, ETS2, GUF1, SERTAD4, UBE2B, NAPEPLD, IFT88, QTRT1, CDKN2C, ARFIP1, PCDH8, EDF1, PAX7, CST6, BIRC2, MLLT3, WNT5B, POLR2M, FBXL19, PCNP, ITGB8, PHF20, NAT10, LAMP1, OAT, DLST, SSU72, GYS1, ZNF646, HAUS2, ZNF721, SDHC, SDC2, NES, ING3, ZNF853, MED23, POLG, TRIM71, PNN, CALM3, KRTAP23-1, MTR, DDIT3, DDX46, EIF5B, ZSWIM6, NPM2, KIF20B, HIVEP1, ANTXR1, FOXI2, SF3B5, WNT5A, PTBP1, ZFP69B, CXXC4, MCOLN1, CAMK2D, RSRC2, SH3D19, PBX3, GOLGA8A, C18orf32, CCDC174, ABCF3, EIF3J, SERBP1, PSMD8, SESN1, RAB34, NSG1, SOST, AP2S1, PREX1, ISG20L2, UST, NKX2-2, DHX40, ALDH6A1, PEAK1, CITED1, HOXA4, GABARAP, MEOX1, ADRM1, CIAO2B, STXBP1, ATP6V1A, SETDB2, MAGOHB, TOP3A, ZIC1, RPS3A, SEC23IP, PGM2, PPP1CC, DES, TLE3, DPH1, H2BC5, ZNF577, ARF1, TRIP11, TBX3, LNX1, MBOAT7, PDE6D, BAG6, PEMT, BRMS1L, MACROH2A1, GDF15, BAG5, DUSP7, FOXG1, GTF2H4, ALYREF, UPF3B, CCN4, LIN54, CGRRF1, RANBP3, NDUFAF3, GEN1, ARID1A, LDB1, GIN1, NACC1, ZNF148, MAPK10, MYOF, SIX1, OIP5, BMP7, ZNF423, ZNF555, TIGD5, ALPK2, POLR2A, GADD45G, WASF2, ZBTB7B, PDLIM1, CTH, EXD1, SNRNP200, CDX2, CCT6A, DBT, MCCC1, PTCD2, ZNF320, SEMA6C, NIF3L1, RIPPLY1, CENPP, ATXN2, HES4, SIM2, DHX8, EPM2AIP1, SOS1, VPS13A, CDX1, DNAI1, ALG5, ACTN1, LSM11, LSG1, RESF1, H3C4, PTGFRN, MKKS, TCEAL8, NKD1, CLIC4, SYT17, TASOR, NUDCD3, KNL1, CNR1, ZIC3, SAE1, MRPS23, GAS2, CCDC124, ADAM19, RPS6KB2, RPS27, ACSF2, EIF3B, CWC22, STAG1, SPAG9, EFNB2, KDM2B, LRP6, POLG2, MAPK12, RALGDS, BAHCC1, RANBP10, RBM25, ALCAM, ASTN2, USP9X, ARID3A, SGPP1, RPS19, CBX3, DYNC2I2, VEZT, ZNF589, TSSK6, KDM4D, CCDC85B, ECM1, INPPL1, APAF1, CFAP91, TRERF1, TP53, ISCU, AEN, OLFM1, H2AC16, ASB1, FMNL2, ABCF2, TPGS1, CEMP1, ARID4B, ATP11A, PPM1H, TMSB10, DPF3, GPN3, MRPL30, RNF34, ZNF285, TOGARAM1, MAP1B, PRDM10, CDK5RAP2, AKR1D1, ARHGAP18, COA3, CBLL1, IPMK, ENY2, SPRED2, SP7, RPL10A, FANK1, LAMA2, COL23A1, UTRN, TET1, NUBP2, ATOH1, CCDC88C, WWP2, SP8, ENO1, RASD2, GALNS, DNAJB2, TRAPPC12, ATL2, SIL1, ZSCAN12, ZNF484, CTF1, G0S2, RPL17, LPAR4, IRX3, MCAM, TCERG1, FZR1, RPL26, GBX2, SPAG16, USP15, COL7A1, INVS, CCNJ, MGST2, PAXBP1, TCHP, PDZD2, CEP162, DST, ZNF350, FAM169A, SMAD7, CFAP410, ZNF669, VRTN, NDUFS1, HDAC11, RMI1, WNT3A, HOMER1, HEXIM1, PKDCC, PIK3C2A, TMEM259, GET4, ZBTB16, NUP50, MTF2, NR1D2, REST, YJU2, ZNF600, RPS12, BMF, SMG5, BASP1, CNOT11, SLC44A1, ZC3H7A, CRABP2, RFX3, JADE1, KIF26A, UBR4, ZDBF2, MARCKS, PHF5A, S1PR1, HECA, PCBP4, GSR, EFNA5, MTERF4, BMP2K, FIG4, LNPEP, ID2, SNAI2, AHNAK, RPL35, ZNF83, CDH24, SH3BP1, BOD1, NOP53, HMCN1, STK40, H4C5, TFEC, ZNF175, GSN, MEIS2, HOXD1, FRAS1, ZNF81, NEUROG3, RPL39, ING4, TTLL6, CER1, ZNF524, SOX18, PBRM1, RPS11, KCNH2, ASF1B, NOVA1, CELSR3, PRKDC, CCL2, REEP3, NVL, HJV, HCRT, DAAM2, CHMP4B, ATPAF2, ACP2, SETD5, FNDC3B, FOXJ3, ADNP, PHIP, CENPH, PTEN, ZW10, TLE4, NFX1, NSL1, MGRN1, MAZ, VIL1, LEMD2, DEDD, HOXB9, STARD4, EIF4A1, FBXO38, ANKIB1, FAN1, RPL13, PRM3, FEM1B, NR3C1, LIAS, RFC2, TOP3B, NEUROG1, NSUN3, PSMB7, CHPF, SEPHS1, P3H4, IFI16, RANBP9, NPHP4, SP9, DIAPH2, GMPPB, NEUROG2, FOXA3, EPC1, SHLD1, OLIG3, GNB5, CEP350, WDR90, NRARP, ZNF830, EIF2A, DENR, RBL1, RAPGEF5, PNISR, PTPN12, PRR11, NIBAN2, LARS1, KLF10, SLC30A9, BTRC, RHBDD3, MLLT6, ETFA, WDR62, COTL1, ISY1, MSX1, IQCE, REXO4, CYP2J2, WNT8A, NUP188, BRPF1, SHISA6, ATP9A, TJP2, AKIRIN1, AADAT, CAMKMT, BUB1, FAT4, PPP1R9B, IL1RAPL1, TNIK, SDAD1, H2AC15, COL4A5, H2BC17, CASP9, SSNA1, PHF12, CENPF, PBX2, HMGN4, AGPS, ING2, TRIM39, KLHDC8B, CFAP96, YAP1, PSMB4, ZNF436, DPY19L4, KCTD5, GREB1L, SMPD1

Column: elife-74263-supp10.docx-0-Gene
Caption: Primer sequences are shown in **Supplementary file 10**  List of primers used
Genes (39): HOXC5, HOXA5, HOXC9, GAPDH, PAX3, SPRY4, HOXD3, SOX10, LEF1, HOXB7, HOXB6, HOXB9, HOXC8, PAX6, TBXT, HOXA1, SOX2, HOXA4, HOXC10, OTX2, AXIN2, CDX2, HOXA2, HOXC6, HOXC4, HNF1A, HOXB3, HOXD1, SOX1, HOXB4, HOXB1, HOXB5, HOXA6, HOXD8, HOXA3, HOXB8, SOX9, ETS1, NKX1-2

Column: elife-74263-supp1.xlsx-Sheet1-Unnamed_0
Caption: down-regulated respectively in TBXT knockdown cells compared to untreated controls (padj<0.05, Wald test; log2FC>|0.5|; **Supplementary file 1**)  Significantly up- and downregulated transcripts in Tet-treated, TBXT-depleted hESC-derived NMPs
Genes (597): IL6ST, SNAI2, SUSD5, TBXT, ABCG1, MFNG, GRIN2A, TGIF1, KCNK17, DMXL1, PPP1R16B, CLDN3, AP3B2, HHIPL2, FIBCD1, VWA2, SERPINA5, GHDC, SLIT3, L1TD1, SMC6, AKAP7, GNB4, SEZ6L, CFAP74, ARHGAP10, LRRN2, MMP17, PER1, RSPO3, RND3, TLE3, MBNL1, ELL2, MYL9, STEAP3, GASK1B, CDH24, IL23A, SHISA6, CELSR2, NET1, HSD11B2, AXIN2, PNO1, MYZAP, SPIB, EFNB2, COLGALT2, B3GNT7, TPST2, PTCHD1, FGF17, TENT5B, HOXB2, ARHGEF40, IL34, HAPLN1, SLC25A48, PLP1, ARHGEF26, TTLL11, EPHA1, MZT1, MLXIPL, HOXC5, PCDHB1, HVCN1, PAK1, COL5A2, ENTREP1, CCN1, SESN3, TIFA, CHST2, HOXB7, LPAR6, SCARA5, SCARA3, DIXDC1, SMIM32, DKK4, KCNJ11, CFC1, B3GALT1, APLNR, CYYR1, CRABP2, PREX2, WFDC2, KIF1A, DGKG, FANCC, IGSF8, LHX1, CDH6, SCNN1A, LRATD2, FBLN7, DOCK6, RASGRP2, MGAT4C, EPCAM, ATXN7L1, FOXP1, CDKN1C, PLS1, GSTM3, ITM2A, FAM20C, RBM20, CSK, DMTN, GLTP, SYNE4, POU3F4, ZIC2, CEACAM21, ARRDC1, HAS2, ALOXE3, EPB41L3, SLC8A1, PLD2, ZNF703, F13A1, CD177, ADORA2B, UNC5C, CREB5, PLEKHA7, AOPEP, TMEM64, FGF8, FGF3, C6orf141, PALM3, FGF9, DLL3, PLA2G6, CER1, SCD5, SSTR2, SLIT1, CMTM6, EGLN3, KDR, SPTLC3, HOXB1, KRT74, ST6GAL2, FADS3, UTF1, ITGB1BP1, ENPP4, MLLT3, TFAP2C, AJUBA, PPP1R14C, ZFHX2, AHNAK, PDGFRA, C1S, DAB1, LRRC8C, SPATS2L, LAMP5, RGS6, COL5A3, COL23A1, LRIG1, SERPINE2, CCL26, CORO1A, THBS2, BCL7C, UBTD2, C2CD2, DGKI, RBM47, CPOX, MRTFB, TMEM9B, PLEKHG4B, GBX2, PHOX2A, SLC37A1, RPRM, MME, GCNT4, SRGAP1, FOXC1, WDR91, SLC25A24, KIAA1549L, GATA6, STOM, TOX3, SPINT1, AURKC, KLHL4, PXN, PLXNA2, TOX, SH2B3, MYEF2, SMPD3, WNT8A, SNRPN, GK, VWA5A, FOXB2, PPP2R2B, ADAMTS15, HES7, ATF7IP2, JPH2, ISLR2, NFE2L3, RNF122, SOX21, CEMIP, SHH, ADAMTS12, KCNJ5, JAG2, PRDM14, PDYN, SHISAL2B, RASSF10, FOSL2, PIM2, PACSIN1, PITX2, NOTCH1, GMPR, KCNQ5, FERRY3, MYOF, SDC1, MSGN1, RET, TGFA, FILIP1, MMP2, PKDCC, SUSD2, RASL11B, ALDH1A3, ZNF778, ZSWIM4, RHBDF1, PBX3, AMOTL2, SKIL, TNFRSF1B, DDAH2, NRCAM, GSC, PCDH19, CCN4, DPP10, ITPR1, TFDP1, FGFR3, TAGLN, ISLR, IFFO2, JARID2, RAB27A, TMEM170B, TLE1, CXCL14, KIZ, ADORA1, RASSF2, PKNOX2, NID2, SMIM43, TRIP13, ELOVL2, LMO2, PRIMA1, PSTPIP1, HOXA3, RUNX3, PRTG, CCDC172, PCDH1, PPP1R9A, RABGAP1L, PTPN14, NOLC1, ST8SIA6, USP44, FEZF1, NKX3-1, GRIK5, SLAIN1, KLHL14, CBLN2, LEFTY2, INKA2, COL5A1, TCERG1L, MALT1, LEF1, FGFR2, MFAP3L, YBX2, SMPDL3B, CRYM, SLC22A23, CARMIL3, HOXD3, CENPW, SELENOM, B3GLCT, ST6GALNAC2, HOXD1, KCNJ3, PTPRZ1, PLXDC2, TNC, AP5B1, HMGB2, INKA1, RGS16, DISP2, SNAI1, HMX2, DSG2, SDC2, APCDD1L, ARL4D, UTRN, SIAH2, PAK3, ZBTB7B, SPON1, MVP, SNTB2, TOR4A, CAMSAP1, ABLIM1, CD24, MSX1, ADAMTS17, ROR1, ZSCAN10, FURIN, NBEA, DLL1, FOXP4, ALDH1A2, CCDC74B, SLCO2A1, DTWD2, WSCD1, CXCR4, STX3, STEAP2, MAP4K1, TMEM132B, RALGAPA1, NEDD9, HOXA1, EPHA4, TMEM132C, CDH11, CDX2, UQCR11, ADGRG2, FOXF1, CAPRIN2, VIM, WNT5B, ATP8A1, NR0B1, ATP1A2, STXBP2, PSMB9, FCGRT, PCDH18, SRRM3, KIAA0513, GABBR2, TRAM2, COL11A1, COX7B, GRM4, SORCS2, ADGRL2, MANSC1, ITGB8, TUFT1, CBFB, N4BP3, AP1S2, P3H2, CITED1, FLNC, FAM53B, FOXD3, DAPK1, GDF3, COL6A2, FZD5, ATL1, SHB, GPRC5B, PRR5L, SOX17, TNS2, DUSP7, TFF3, LRAT, BCL2, HAPLN3, STAT5A, IDO1, MUL1, PIP5K1B, DGKQ, SSTR1, IRF2BPL, VSTM2L, IL6R, ARL10, EOGT, SERTM2, NECAB1, DYRK3, CD200, PYGO1, MEIS2, PARD6A, PALS2, SP8, DUSP10, MEST, FBLN2, NAT2, RARG, NANOG, RMND5B, CRHR1, HHEX, SLC22A15, EVX1, PAQR4, FBXL7, STAG1, GNG4, RAB20, CHMP3, LEFTY1, OTX2, SHISA3, SATB1, PLLP, NANOGP8, FIG4, LYPD6, HOXA2, CCDC80, SPOCK2, CACNG8, WNT5A, TBX6, RUMY3, SLC52A3, BCL2L2-PABPN1, ADAMTS16, PLK2, LITAF, ST8SIA3, PLEKHG3, DPPA4, MID1, CCND3, CKB, DLC1, CDX1, BTBD6, TLE2, TENM1, ARRB1, RBFOX1, WDFY3, ZHX1, HES4, FAM163A, DSC3, APCDD1, STARD8, RBL1, FOXC2, CNOT11, PHLDA1, DNAJC6, SLITRK5, SMIM10L2A, FCSK, MAN1C1, DOK5, CDA, CACHD1, COLEC12, CNOT9, CALN1, SYTL4, HOXB5, KIF26B, TMPRSS11E, PRSS23, CACNA1I, CABLES1, ANXA2, ADM, DDR2, GLIS2, BMP2, ZIC5, FAT2, TGFBI, DMD, TMEM187, ACCS, KHDRBS3, ENC1, MMP15, WNT3A, RASSF5, C11orf87, PHLDB3, LDLRAD4, NUDT11, TMEM151B, NUDT2, SORBS1, DND1, TXNRD2, AKAP12, ABCG2, PCDH10, TEX261, WNT3, URAD, DIO3, TOB1, CADM4, VWDE, GEN1, BAALC, SCARF1, CCDC141, RBP1, NRIP1, EOMES, RAP1GAP2, RAB3IL1, SP6, GADD45A, NBEAL2, CACNA1E, NODAL, ADCY7, ASPNAT, PENK, TCL1B, GABRB2, CST2, RAPGEF1, SALL1, MYO10, HEYL, RYK, PAQR8, GFOD1, RAP2B, IRX2, RBPMS, NLRP12, EFCC1, AFAP1L2, LRRC4C, FBP1, SOX2, GALNT10, PIK3C2B, ADAMTS8, SLC8A3, CREB3L2, SYNGR3, TCF7L2, EDAR
